Paper: PMC6599030
Gene lists read by software from the paper's tables and supplementary files (Rummagene). Names were converted to human gene symbols, whatever the organism studied; row order is not kept.

Column: 41467_2019_10794_MOESM18_ESM.xlsx-Figure_4a-Gene_names
Caption: Source Data
Genes (916): ABCF1, ABCF2, ABLIM3, ACIN1, ACTB, ADAM19, AFAP1, AHDC1, AHR, AKAP13, ALB, ALKBH5, ALYREF, AP2M1, AP3D1, API5, ARAF, ARF4, ARG1, ARGLU1, ARHGAP21, ARHGAP22, ARHGAP23, ARHGAP32, ARHGEF17, ARHGEF2, ARHGEF28, ARHGEF40, ARHGEF5, ARL6IP4, ASCC2, ASCC3, ASF1A, ASF1B, ASPH, ATP5F1B, ATP5F1C, ATP7A, ATXN2, ATXN2L, AVEN, AXIN1, BAG2, BBX, BCLAF1, BLMH, BMP1, BMS1, BPTF, BRD9, BUD13, BUD23, BYSL, C19orf53, C1orf122, C1orf35, CACTIN, CALD1, CALML5, CAMSAP1, CAMSAP2, CAPRIN1, CARD6, CASC3, CASP14, CAT, CAV1, CAVIN1, CBX4, CBX6, CBX8, CCAR2, CCDC124, CCDC59, CCDC80, CCDC86, CCDC88A, CCDC9, CCDC9B, CCN1, CCN2, CCNK, CCNL1, CCNT1, CCSER2, CDC20, CDC42EP1, CDCA2, CDK12, CDK17, CDK9, CENPB, CENPV, CEP170, CEP170B, CFAP97, CFL1, CHCHD1, CHD2, CHERP, CHTF8, CHTOP, CIRBP, CIRSR, CKAP2, CKAP2L, CKAP4, CKAP5, CLASP1, CLASP2, CLK1, CLK2, CLK3, CLK4, CLU, CMAS, COIL, COL12A1, COL8A1, COPB1, CORO1C, CPEB4, CPSF1, CPSF2, CPSF3, CPSF4, CPSF6, CPSF7, CTCF, CTIF, CWC25, CWF19L2, DAPK3, DAZAP1, DBR1, DCAF13, DCAF7, DCD, DDX1, DDX17, DDX18, DDX21, DDX23, DDX28, DDX41, DDX42, DDX46, DDX47, DDX49, DDX5, DDX50, DDX54, DDX56, DDX6, DEK, DENND2B, DGCR8, DHX15, DHX16, DHX30, DHX36, DHX38, DHX57, DHX8, DHX9, DIAPH3, DIDO1, DIMT1, DKC1, DLC1, DLG5, DNAJA1, DNAJA3, DNAJC10, DNAJC9, DPM1, DRG1, DROSHA, DSC1, DSG1, DSP, DST, DUSP11, DYNC2I1, DYNC2I2, DYNLT1, DYRK1A, EDF1, EFTUD2, EHMT2, EIF2S1, EIF2S2, EIF3A, EIF3B, EIF3D, EIF3E, EIF3F, EIF3G, EIF3H, EIF3I, EIF3K, EIF3L, EIF3M, EIF4A3, EIF4B, EIF4E, EIF4E2, EIF4ENIF1, EIF4G1, EIF4H, EIF5B, ELAVL1, ELOA, ENKD1, ENY2, ERC1, ERH, ESCO2, ESPL1, EWSR1, FABP5, FAM120A, FAM120C, FAM133B, FAM161A, FAM32A, FARSA, FAU, FBL, FBLL1, FGF2, FIP1L1, FKBP11, FLG, FLG2, FLII, FMR1, FN1, FOCAD, FRMD4A, FRMD6, FTSJ3, FUS, FXR1, FXR2, G3BP1, G3BP2, GADD45GIP1, GAPDH, GAR1, GAS2L1, GAS2L3, GATA6, GDF6, GFPT1, GIGYF1, GIGYF2, GIT2, GLYR1, GNL2, GNL3, GNL3L, GPATCH1, GPATCH2, GPATCH2L, GPATCH4, GSDMA, GTPBP1, GTPBP2, GTPBP4, GTPBP6, GTSE1, H1-10, H1-2, H1-3, H1-4, H1-5, H4C1, HABP4, HAL, HASPIN, HDGF, HHIP, HMGA1, HMGA2, HMGB2, HMGN4, HMMR, HNRNPA0, HNRNPA2B1, HNRNPA3, HNRNPAB, HNRNPD, HNRNPDL, HNRNPF, HNRNPH1, HNRNPH2, HNRNPH3, HNRNPL, HNRNPM, HNRNPR, HNRNPU, HNRNPUL1, HP1BP3, HRNR, HSPA1A, HSPA5, HSPA8, HSPA9, HSPB1, HSPD1, IFT20, IGF2BP1, IGF2BP2, IGF2BP3, IK, ILF2, ILF3, IMMT, IMP3, IQSEC1, IRS1, JUP, KANK2, KATNA1, KATNIP, KHDRBS1, KHDRBS3, KHSRP, KIAA0586, KIF14, KIF18B, KIF1C, KIF20A, KIF23, KIF2A, KIF5B, KIFC3, KLC1, KLF2, KPLCE, KPNA2, KPNA6, KPNB1, KPRP, KRI1, KRR1, KRT1, KRT10, KRT14, KRT16, KRT17, KRT18, KRT2, KRT4, KRT5, KRT6A, KRT6B, KRT77, KRT78, KRT8, KRT80, KRT9, KSR1, LARP1, LARP1B, LARP4, LARP4B, LENG1, LENG8, LIAT1, LLPH, LMO7, LOX, LOXL1, LRRC17, LRRC59, LSG1, LSM1, LSM12, LSM14A, LSM14B, LSM2, LSM3, LSM4, LSM5, LSM6, LSM7, LTV1, LUC7L, LUC7L2, LUC7L3, LUZP1, LYAR, LYZ, MAGI1, MAP1B, MAP1S, MAP2, MAP3K20, MAP4, MAP7D1, MAP7D3, MAPKAP1, MARK2, MAST2, MAST3, MAST4, MATR3, MBD2, MCRIP1, MCRIP2, MED19, MELK, MEST, METTL14, METTL3, MFAP1, MKI67, MOGS, MORF4L1, MORF4L2, MOV10, MPLKIP, MRE11, MRPL14, MRPL15, MRPL16, MRPL33, MRPL4, MRPL40, MRPL41, MRPL46, MRPL47, MRPL48, MRPL50, MRPL55, MRPL57, MRPS12, MRPS15, MRPS34, MTCL1, MTCL2, MTDH, MTMR1, MVP, MYADM, MYBBP1A, MYCBP, MYH10, MYH14, MYH9, MYL6, MYL6B, MYL9, MYO9A, MYO9B, NACA, NAF1, NAP1L1, NAT10, NAV1, NCBP1, NCBP2, NCKAP5L, NCOA5, NEK1, NEMF, NFATC2IP, NFX1, NGDN, NHP2, NHSL3, NIFK, NKAP, NKAPD1, NKTR, NOB1, NOC4L, NOL12, NOL6, NOL7, NOM1, NONO, NOP10, NOP14, NOP16, NOP53, NOP56, NOP58, NOP9, NPM1, NSRP1, NTHL1, NUCLEOLIN, NUDT21, NUFIP1, NUFIP2, NUMA1, NUSAP1, NXF1, NXT1, OSBPL3, OTUD4, P4HA1, P4HB, PA2G4, PABPC4, PABPN1, PAK4, PAN2, PAN3, PARD3, PARP1, PATL1, PATZ1, PBXIP1, PCBP1, PCBP2, PCF11, PDAP1, PDCD11, PDZD11, PES1, PGAM5, PGBD3, PHC2, PHF3, PHLDA1, PHLDB1, PHLDB2, PIN4, PKM, PKP1, PKP2, PLAT, PLEC, PLEKHA5, PLEKHA7, PLOD1, PLXNA2, PNISR, PNN, PNO1, POF1B, POLDIP3, POP1, PPFIA1, PPFIBP1, PPHLN1, PPIB, PPIL4, PPP1CB, PPP1CC, PPP1R10, PPP1R13L, PQBP1, PRC1, PRICKLE2, PRMT1, PRMT3, PRMT5, PRP4K, PRPF19, PRPF3, PRPF31, PRPF38A, PRPF38B, PRPF40A, PRPF8, PRR14, PRR3, PRR5L, PRRC2B, PRRC2C, PRSS23, PSIP1, PSPC1, PSRC1, PTDSS1, PTPN14, PTPN21, PUF60, PURA, RAB11FIP2, RAB34, RABL6, RACGAP1, RAD50, RALGAPB, RALY, RASAL2, RAVER1, RBBP6, RBFA, RBIS, RBM12B, RBM14, RBM15, RBM15B, RBM17, RBM23, RBM25, RBM27, RBM3, RBM33, RBM39, RBM6, RBM7, RBM8A, RBMS1, RBMS2, RBMX, RBMX2, RBMXL1, RCC2, REEP3, REEP4, RFC1, RGS12, RGS3, RHBDF1, RICTOR, RIOK1, RIOK2, RLIG1, RNF220, RNH1, RNPS1, RP9, RPL10, RPL10A, RPL11, RPL12, RPL13, RPL13A, RPL14, RPL15, RPL17, RPL18, RPL18A, RPL19, RPL21, RPL22, RPL22L1, RPL23, RPL23A, RPL24, RPL26L1, RPL27, RPL27A, RPL28, RPL29, RPL3, RPL30, RPL31, RPL32, RPL34, RPL35, RPL35A, RPL36, RPL36A, RPL36AL, RPL37A, RPL38, RPL4, RPL6, RPL7, RPL7A, RPL8, RPL9, RPLP1, RPLP2, RPS10, RPS11, RPS12, RPS13, RPS14, RPS15, RPS15A, RPS16, RPS18, RPS19, RPS19BP1, RPS2, RPS20, RPS23, RPS24, RPS25, RPS27, RPS27A, RPS27L, RPS28, RPS29, RPS3, RPS3A, RPS4X, RPS5, RPS6, RPS6KA4, RPS7, RPS8, RPS9, RRBP1, RRP1, RRP12, RRP1B, RRP36, RRP7A, RSL1D1, RSRC2, RTCB, RTRAF, S100A10, S100A7, S100A8, S100A9, S100PBP, SACK1D, SACK1G, SAFB, SAFB2, SAP30BP, SART1, SBF1, SCYL1, SDAD1, SEC61B, SECISBP2L, SEMA3A, SEMA3B, SEMA3C, SEMA3D, SERBP1, SERPINB12, SERPINE1, SF1, SF3B1, SF3B2, SF3B3, SF3B4, SF3B6, SFPQ, SFRP1, SH3RF2, SHB, SHROOM3, SIRT7, SLAIN2, SLC25A1, SLC25A11, SLC25A3, SLC25A5, SLTM, SLX9, SMG6, SMTN, SMU1, SNIP1, SNRNP200, SNRNP27, SNRNP70, SNRPA, SNRPA1, SNRPB2, SNRPC, SNRPD1, SNRPD2, SNRPD3, SNRPE, SNRPF, SNRPG, SNU13, SNW1, SON, SPATS2, SPATS2L, SPEF2, SPICE1, SPOCK1, SPOP, SPOUT1, SPTBN2, SPTY2D1, SREK1, SREK1IP1, SRP14, SRP68, SRP72, SRP9, SRPK1, SRPK2, SRRM1, SRRM2, SRSF10, SRSF11, SRSF3, SRSF7, STARD13, STAU1, STAU2, STRAP, SUN2, SYDE1, SYMPK, SYNCRIP, SYNJ2, SYNPO, TAF15, TAF2, TAGLN2, TCF25, TCOF1, TDRD3, TFAM, TFG, TFPI, TGFBI, TGM2, TGM3, THBS1, THRAP3, THSD4, TJP2, TLR3, TMA16, TMA7, TMCC3, TMED10, TMED9, TMEM214, TMEM33, TMPO, TNRC6A, TNRC6B, TOP1, TOP3B, TOR4A, TOX4, TPM1, TPM3, TPM4, TRA2B, TRIM3, TRIO, TRIP12, TRMT112, TRPT1, TSLIG3A, TSLIG3B, TSR1, TUBB, TUBB3, TUBB4B, TUBB6, TUFM, U2AF1, U2AF2, U2SURP, UACA, UBA52, UBAP2, UBAP2L, UPF1, UPF2, UPF3B, USP10, USP54, UTP11, UTP14A, UTP15, UTP18, UTP3, VAMP3, VCAN, VDAC2, VIM, VIRMA, WASL, WBP11, WDFY2, WDR33, WDR46, WDR77, WDR82, WIPF1, WIPF2, WIZ, WTAP, WWC3, XRN1, XRN2, XTBD1, YBX1, YBX3, YLPM1, YTHDC1, ZC2HC1A, ZC3H13, ZC3H15, ZC3H4, ZCCHC17, ZCCHC3, ZFC3H1, ZGPAT, ZNF24, ZNF277, ZNF444, ZNF512, ZNF579, ZNF593, ZNF598, ZNF638, ZNF644, ZNFX1, ZNHIT3
